Gene lists read by software from the paper's tables and supplementary files (Rummagene). Names were converted to human gene symbols, whatever the organism studied; row order is not kept.

Genes (115): CTH, MAPKAPK3, CAMKK2, IQGAP3, CAMK4, PPP3CC, CACNA1S, PHKA2, MYH15, PHKB, KCNN1, CABP2, ARPP21, ATP2B1, IQCF2, CAMKV, MAP6, CALM1, CAMK2N1, DAPK1, ASPM, BCCIP, MYO9B, OBSCN, CALML4, AKAP12, MYLK2, CALML3, UNC13C, PCNT, CNN1, PDE1C, INVS, AKAP5, CEACAM1, UBR4, CNN2, CAMKK1, ADD1, CAMK2A, CAMK1, CAMSAP1, CDK5RAP2, CAMK1G, ITPKB, CALD1, IQCF5, CAMTA2, MYLK, CALB1, ATP5IF1, PDE1A, CNN3, CAMTA1, ADCY8, TPRG1L, ACE, CHP1, ADCY2, CAMSAP3, SPA17, MAPKAPK5, ATP2B2, CAMK2D, MARCKS, ATP2B3, PHKA1, KCNN2, MARCKSL1, CAMSAP2, CASK, CEP97, DRC9, ADCY1, ADD2, MAP6D1, CALM3, CAMK2G, CAMK1D, ITPKA, CNGA2, ENKUR, CALML5, PPP3CA, CAMK2N2, MKNK2, IQCF1, PCP4, AKT1, CALML6, ADD3, SPATA17, DAPK2, CAMKMT, PDE1B, ATP2B4, CAMK2B, ADCY3, CALM2, IQCF3, MAPKAPK2, CACNA1C, CALN1, NRGN, IQCB1, MKNK1, IQCF6, AEBP1, EEF2K, CFAP221, CAPN10, PHKG2, PHKG1, PPP3CB, PNCK
Column: jgo-17-04-251-supplementary.pdf-0-Gene

Genes (115): MYO15A, CASKIN2, TRPC5, TRPM4, SMTNL1, CLCN3, RRAD, TTN, MYH4, KCNQ2, MCFD2, PLCB3, MIP, MYO5C, RGS1, ATF1, DCLK1, IQGAP2, SNTB2, MYH13, CIB2, RGS16, SLC8A3, CAPN5, SYT7, MYH9, KCNH5, RYR3, SRY, WFS1, DCLK2, PLA2G6, MYO10, SLC9A1, SLC24A4, OCM2, PPP3R1, RYR2, KCNH1, REM1, MYO1D, MYLK3, KCNN3, ORAI1, SNTB1, OCM, KCNN4, RIT2, NOS3, SLC8A2, MYH7, CAPN6, S100G, KCNQ1, TRPV6, VAMP2, KCNQ3, KCNQ4, NOS1, MYH6, MYH14, STRN3, MYO5A, MAP2, CABP5, MYO1B, MYH3, MYH10, SLC8A1, MYH1, MYO7A, MYO1A, CABP1, NDUFAF4, SPTBN1, STRN, PPM1F, IQCK, MYO1C, TRPV5, RIT1, MYO5B, LIM2, SNTA1, NGFR, SPHK1, SPTAN1, ITPKC, UNC13A, MYO1G, MYH11, TJP1, PCYT1A, KCNQ5, MYH8, TRPV4, MYO3A, UNC13B, MYO1F, PVALB, MYO6, SCN5A, RYR1, RGS4, PLCB1, MYO1E, NOS2, RASGRF2, STRN4, SYT1, MBP, USP6, RGS2, TRPV1, MYH2
Column: jgo-17-04-251-supplementary.pdf-0-Unnamed_1

Genes (12): PVALB, KCNN3, ASPM, RGS2, KCNN1, TRPC5, CAMK2B, CAMK4, MYO3A, CAPN6, FAS, KCNQ3
Column: jgo-17-04-251-supplementary.pdf-1-Gene

Paper: PMC13546567
